Paper: PMC11962650
Gene lists read by software from the paper's tables and supplementary files (Rummagene). Names were converted to human gene symbols, whatever the organism studied; row order is not kept.

Column: CAM4-14-e70771-s001.docx-1-Supplement_Table_2_The_primer_sequences_of_genes_in_qPCR
Genes (17): ALKBH5, ATP5F1A, ATP5MC1, B2M, CAT, COX5A, CYCS, FTO, GAPDH, METTL14, METTL3, NRF1, SOD1, SOD2, TFAM, UCP2, WTAP
